Source: Rummagene, which extracts columns of genes from supplementary tables. Genes are given as human symbols even where the study used another organism, and not in the table's order.

Genes (48): NF2, FLCN, PALB2, ALK, MSH2, MSH6, POLD1, PRSS1, NF1, AXIN1, RUNX1, BRCA2, POLE, MUTYH, AXIN2, MLH3, KIF1B, CDH1, EPCAM, RAD51, CTNNB1, BMPR1A, CDKN2A, RAD51C, NBN, BARD1, FANCM, KRAS, BLM, APC, BRCA1, NTRK1, PMS1, ATM, SDHB, WT1, STK11, EXO1, PTEN, PMS2, GALNT12, RET, PHOX2B, SLX4, BRIP1, PTCH1, RAD50, SDHA
Column: 12920_2019_553_MOESM1_ESM.docx-2-Gene
Caption: Among patients who underwent NGS for hereditary cancer between July 20**1**  Table S1. Genes included in the hereditary cancer panel. Table S2. Primers used in the MEMO-PCR to confirm low-level variants in APC. Table S3. Pathogenic or likely pathogenic germline APC variants in patients suspicious for familial adenomatous polyposis. Table S4. All variants identified from NGS hereditary cancer panel. (DOCX 58 kb)

Paper: PMC6610853
